Gene lists read by software from the paper's tables and supplementary files (Rummagene). Names were converted to human gene symbols, whatever the organism studied; row order is not kept.

Genes (11): SHB, ICAM5, NFKBIZ, EID3, IGIP, NUAK1, PPIC, FOXM1, NPIPB3, GSDMB, SYNGR3
Column: turkjbio-44-356.nxml--Gene_name
Caption: Significant links between the expressions of genes and that of uniquely positioned repeat elements within the 5kb promoter regions in LF1 fibroblasts. TEffectR, a tool that utilises a linear regression model to uncover significant links between repeat expression and proximal gene expression, was employed to analyse associations between the expressions of repeats and the proximal genes involved in the cell cycle, senescence, and agingFOXM1NFKBIZNPIPB3PPICSHBSYNGR3EID3ICAM5GSDMBFER1L4IGIPNUAK1

Paper: PMC7759191
